Paper: PMC7506118
Source: Rummagene, which extracts columns of genes from supplementary tables. Genes are given as human symbols even where the study used another organism, and not in the table's order.

Column: fgene-11-559074.nxml--Gene_symbol
Caption: < 0.05, LFC ≥ 1, while none of the significantly downregulated genes were detected (**Table 1**)  Thirty DEGs (FDR < 0.05, LFC ≥ 1) between normobaric-normoxic and hypobaric-hypoxic conditions in male Japanese subjectsKLK13ERO1ADMKNCLCA4TMPRSS11EGDF15CD24ATP6V1C2FAM83ACRCT1KLK6LINC02487HEPHL1S100A14SBSNCD177PPP1R3CSERPINB3TMPRSS11AANKRD37H1F0PKP1AQP3LYPD3CPA4S100A7GRPEL2KLK12AC005083.1ATG9B
Genes (28): TMPRSS11A, SBSN, AQP3, H1-0, LYPD3, KLK6, KLK13, SERPINB3, ERO1A, GRPEL2, PPP1R3C, HEPHL1, DMKN, KLK12, SACK1A, CLCA4, GDF15, CPA4, CD24, PKP1, S100A14, ANKRD37, TMPRSS11E, ATG9B, S100A7, CD177, CRCT1, ATP6V1C2
